Source: Rummagene, which extracts columns of genes from supplementary tables. Genes are given as human symbols even where the study used another organism, and not in the table's order.

Genes (951): A2ML1, ABHD14B, ACAT1, ACAT2, ACO1, ACO2, ACTN1, ACTN4, ACTR1A, ACTR2, ACTR3, ACY1, ACYP1, ADH5, ADH7, ADPRS, AGA, AGR2, AGR3, AGRN, AHCY, AHNAK, AK1, AK2, AKR1A1, AKR1B1, AKR1C1, ALAD, ALB, ALCAM, ALDH1A1, ALDH1A2, ALDH2, ALDH3A1, ALDH3B1, ALDH9A1, ALDOA, ALDOC, ALOX15, ALPL, AMPH, AMY1A, ANGPTL4, ANP32A, ANP32B, ANP32E, ANPEP, ANXA1, ANXA11, ANXA2, ANXA3, ANXA4, ANXA5, ANXA7, ANXA8L1, AP2B1, APEH, APEX1, APLP2, APP, APRT, AQP5, ARCN1, ARF1, ARF4, ARG1, ARHGDIA, ARL3, ARPC1B, ARPC2, ARPC3, ARPC4, ARRDC1, ARSA, ASAH1, ASS1, ATIC, ATP12A, ATP1A1, ATP1B1, ATP5F1A, ATP5F1B, ATP6AP2, ATP6V1A, ATP6V1B2, ATP6V1E1, ATRN, AVP, AZGP1, B2M, B3GNT3, B3GNT6, B3GNT7, B4GALT1, B4GALT4, B4GALT5, B4GAT1, BAIAP2, BAIAP2L1, BASP1, BDH2, BGN, BKGD, BMP1, BPIFA1, BPIFB1, BPNT1, BROX, BST2, BTD, C1QBP, C1R, C1S, C2, C3, C4A, CA2, CAB39, CADM1, CALB2, CALD1, CALM1, CALML5, CALR, CALU, CAND1, CAP1, CAPG, CAPN1, CAPN2, CAPN5, CAPNS1, CAPS, CAPZA1, CAPZB, CASP14, CAST, CAT, CBR1, CCL20, CCN2, CCT2, CCT3, CCT4, CCT5, CCT6A, CCT7, CCT8, CD109, CD14, CD44, CD47, CD55, CD59, CD9, CDC37, CDC42, CDH1, CDH13, CDH2, CDH3, CDH6, CEACAM1, CEACAM5, CEACAM6, CFB, CFH, CFI, CFL1, CHGA, CHI3L1, CHL1, CHMP4B, CHST6, CIB1, CILP, CKB, CKMT1A, CLCA4, CLEC3B, CLIC1, CLIC4, CLIC6, CLN5, CLSTN1, CLTC, CLU, CMBL, CMPK1, CNDP2, CNN1, CNP, CNPY2, COL12A1, COL14A1, COL17A1, COL18A1, COL1A2, COL6A1, COTL1, CP, CPA4, CPD, CPE, CRABP2, CRK, CRKL, CRYZ, CS, CSF3, CSRP1, CST3, CST6, CSTA, CSTB, CTBS, CTSA, CTSB, CTSC, CTSD, CTSH, CTSL, CTSS, CTSZ, CUL4B, CUTA, CXCL1, CXCL10, CXCL16, CXCL3, CXCL6, CXCL8, CYCS, CYFIP1, DAG1, DBI, DCD, DCN, DDAH1, DDAH2, DDB1, DDR1, DDT, DDX39B, DES, DKK3, DLD, DLST, DMBT1, DNAJC3, DNAJC8, DNASE2, DNPEP, DPP3, DPP7, DPYSL2, DPYSL3, DSC1, DSC2, DSC3, DSG1, DSG2, DSP, DSTN, DYNC1H1, DYNC1I2, DYNLL2, ECH1, ECI1, ECM1, EEF1B2, EEF1D, EEF1G, EEF2, EFEMP1, EFHD2, EFNA1, EHD1, EHD2, EHD4, EIF4A1, EIF4A2, EIF5A, ELOC, EML2, ENO1, ENO2, ENO3, ENPP6, EPS8, EPS8L1, EPS8L2, ERAP1, ERO1A, ERP29, ERP44, EZR, F11R, F3, FABP5, FAM3C, FASN, FAT2, FBLN1, FBLN2, FCGBP, FGFBP1, FH, FKBP1A, FKBP2, FKBP4, FLG, FLG2, FLNA, FLNB, FMOD, FN1, FOLR1, FRK, FSCN1, FSTL1, FSTL3, FTH1, FUCA1, FUCA2, FUT6, GAA, GALNS, GALNT2, GALNT4, GALNT7, GANAB, GAPDH, GBE1, GCHFR, GCNT3, GDA, GDF15, GDI1, GDI2, GFAP, GGCT, GGH, GGT1, GLB1, GLG1, GLIPR2, GLO1, GLOD4, GLRX, GLUD1, GM2A, GMFB, GNA11, GNA13, GNAI1, GNAI2, GNAI3, GNAQ, GNAS, GNB1, GNB2, GNG12, GNG5, GNPDA2, GNS, GOLM1, GOT1, GOT2, GPC1, GPC4, GPI, GPRC5A, GPRC5C, GPX3, GRB2, GRN, GSDMA, GSN, GSR, GSS, GSTA4, GSTM1, GSTM2, GSTO1, GSTP1, GUK1, GUSB, H1-0, H1-2, H2AC14, H2BC13, H4C1, HADH, HAGH, HARS1, HBG2, HDGF, HDHD2, HEBP2, HEXA, HEXB, HIBCH, HMGB1, HNRNPA1, HNRNPA2B1, HNRNPC, HNRNPD, HNRNPH1, HNRNPK, HPRT1, HPX, HRAS, HRNR, HS3ST1, HSP90AA1, HSP90AB1, HSP90B1, HSPA13, HSPA1A, HSPA4, HSPA5, HSPA8, HSPA9, HSPB1, HSPD1, HSPE1, HSPG2, HSPH1, HTRA1, HYOU1, IDH1, IDH2, IFI30, IFITM1, IGFBP2, IGFBP3, IGFBP4, IGFBP5, IGFBP6, IGFBP7, IGLL5, IGSF1, IL1RAP, IL6, ILF2, IMPA1, INA, INS, IPO5, IQGAP1, IST1, ITIH4, ITM2B, JAG1, JUP, KCTD12, KLK10, KLK11, KPLCE, KPNB1, KPRP, KRT1, KRT10, KRT14, KRT16, KRT17, KRT18, KRT19, KRT4, KRT5, KRT6B, KRT7, KRT77, KRT78, KRT8, KRT80, KRT9, KTN1, LAMA3, LAMB1, LAMB3, LAMC1, LAMC2, LAMP2, LAP3, LASP1, LCN2, LCP1, LDHA, LDHB, LDLR, LGALS1, LGALS3, LGALS3BP, LGALS7, LGMN, LHPP, LIPA, LMAN2, LMNA, LOX, LOXL2, LRG1, LSM8, LSR, LTA4H, LTBP4, LTF, LXN, LYN, LYNX1, LYPD3, LYZ, MACROH2A1, MAN2B1, MANBA, MANF, MAP1B, MAT2A, MDH1, MDH2, MDK, ME1, MET, MFGE8, MGAT1, MIEN1, MIF, MINPP1, MMP1, MMP10, MMP13, MMP2, MMP7, MMP9, MPI, MSLN, MSMB, MSN, MSRA, MTPN, MUC1, MUC13, MUC16, MUC4, MUC5AC, MUC5B, MVB12A, MVP, MYDGF, MYH14, MYH9, MYL12A, MYL6, MYLK, MYO1B, MYO1C, MYO1D, MYOF, NAGA, NAGLU, NAMPT, NANS, NAP1L1, NAXE, NEDD8, NEU1, NFASC, NHERF1, NHERF2, NIBAN2, NIPSNAP3A, NME1, NME2, NPC2, NPEPPS, NPM1, NRCAM, NRP1, NRP2, NUCB1, NUCB2, NUCKS1, NUCLEOLIN, NUDC, NUDT3, NUTF2, OLFM4, OTUB1, P4HB, PABPC1, PACSIN2, PACSIN3, PAFAH1B1, PAFAH1B2, PAM, PARK7, PCBD1, PCBP1, PCBP2, PCMT1, PCOLCE, PDCD10, PDCD5, PDCD6IP, PDIA3, PDIA4, PDIA6, PDLIM5, PDXK, PEA15, PEBP1, PEPD, PFN1, PFN2, PGAM1, PGD, PGK1, PGLS, PGM1, PGM2, PGM3, PI3, PIGR, PIP, PITHD1, PKM, PKP1, PLAT, PLAU, PLBD2, PLD3, PLEC, PLOD1, PLOD2, PLS1, PLS3, PLSCR1, PLTP, PMP2, PNP, PODXL, POF1B, POMC, PPA1, PPIA, PPIB, PPIC, PPP1CB, PPP2CA, PPP2R1A, PPT1, PRDX1, PRDX2, PRDX3, PRDX4, PRDX5, PRDX6, PREP, PRKAR1A, PRKAR2A, PRKCSH, PRNP, PROM1, PRPS1, PRSS22, PRSS23, PRSS8, PSAP, PSCA, PSMA1, PSMA2, PSMA3, PSMA4, PSMA5, PSMA6, PSMA7, PSMB1, PSMB2, PSMB3, PSMB4, PSMB5, PSMB6, PSMB7, PSMB8, PSMD1, PSMD2, PSME1, PSME2, PTBP1, PTGES3, PTGR1, PTGR2, PTK7, PTMS, PTPA, PTPRK, PTPRZ1, PURA, PXDN, PYGB, PYGL, QDPR, QPCT, QPRT, QSOX1, RAB10, RAB11B, RAB13, RAB14, RAB1B, RAB27B, RAB2A, RAB35, RAB3A, RAB5B, RAB5C, RAB7A, RAC1, RACK1, RAD23B, RALA, RALB, RAN, RAP1B, RARRES1, RBMX, RBP1, RBP4, RCN1, RCN3, RDX, RHOA, RHOC, RIDA, RNASE1, RNASE4, RNASET2, RNH1, RNPEP, RP2, RPE, RPL10A, RPL30, RPS12, RPS25, RPS3, RPSA, RRAS2, RRBP1, RSU1, RUVBL1, RUVBL2, S100A10, S100A11, S100A14, S100A16, S100A2, S100A4, S100A6, S100A7, S100A8, S100A9, S100P, SAA1, SBSN, SCG2, SCG3, SCGB1A1, SCGB1D2, SCGB2A2, SCGB3A1, SCPEP1, SCRN1, SDCBP, SDF4, SDHA, SECTM1, SELENBP1, SEMA4B, SEPTIN7, SERPINA1, SERPINA3, SERPINA7, SERPINB1, SERPINB12, SERPINB3, SERPINB4, SERPINB5, SERPINB6, SERPINB7, SERPINB8, SERPINE1, SERPINF1, SERPING1, SERPINI1, SET, SFN, SGSH, SH3BGRL, SH3BGRL3, SHISA5, SIAE, SIL1, SKP1, SLC15A2, SLC25A6, SLC26A2, SLC26A4, SLC2A1, SLC34A2, SLC44A2, SLC44A4, SLC6A14, SLK, SLPI, SMPDL3B, SNAP23, SNRPD3, SNX12, SNX5, SOD1, SOD2, SORD, SPINK5, SPINT1, SPOCK2, SPON2, SPRR1B, SPRR2A, SPTAN1, SPTBN1, SRI, SSBP1, ST13, ST6GAL1, ST6GALNAC1, STC1, STEAP4, STIP1, STK24, STMN1, STOM, STX3, STX7, STXBP2, SUCLG2, SUMO1, SUMO2, SYTL1, TACSTD2, TAGLN, TAGLN2, TALDO1, TARS1, TBCA, TCEA1, TCN1, TCN2, TCP1, TF, TGFBI, TGM1, TGM2, TGM3, THBS1, TIMP1, TIMP2, TINAGL1, TKT, TLN1, TLR2, TMBIM1, TMC4, TMC5, TMEM132A, TNC, TNFAIP2, TOLLIP, TOR1B, TP53I3, TPD52, TPI1, TPM1, TPM2, TPM3, TPM4, TPP1, TPPP3, TPR, TPT1, TSG101, TSHB, TSKU, TSN, TSPAN1, TTN, TUBB, TUBB2B, TUBB4B, TXN, TXN2, TXNDC12, TXNDC17, TXNDC5, TXNL1, TXNRD1, TYMP, UBA1, UBA52, UBE2D2, UBE2I, UBE2L3, UBE2N, UBE2V2, UCHL1, UCHL3, UFC1, UFM1, UGDH, UGGT1, UGP2, ULBP2, UPK3BL1, USO1, USP14, VAMP8, VAT1, VAT1L, VCAN, VCL, VCP, VIM, VMO1, VPS26A, VPS35, VPS4B, VSTM2L, VWA5A, WARS1, WDR1, WFDC2, YES1, YWHAB, YWHAE, YWHAG, YWHAH, YWHAQ, YWHAZ, ZG16B
Column: 152619_2_supp_473965_q5k935.xlsx-Protein_list_after_filtering-Unnamed_3
Caption: Tables S1 to S10

Genes (838): A1BG, A2M, A2ML1, AARS1, ABHD14B, ACADVL, ACE, ACLY, ACO1, ACOT2, ACTA1, ACTB, ACTBL2, ACTG1, ACTN1, ACTN3, ACTN4, ACTR1A, ACTR1B, ACTR2, ACTR3, ADH7, AFM, AGR2, AGRN, AGT, AHCY, AHSA1, AHSG, AK1, AK2, AKR1A1, AKR1B1, AKR1B10, AKR1C2, AKR7A2, ALB, ALCAM, ALDH16A1, ALDH1A1, ALDH2, ALDH3A1, ALDH3B1, ALDH9A1, ALDOA, ALOX15, ALOX5, ALOX5AP, ALPL, AMBP, AMY1A, ANPEP, ANXA1, ANXA11, ANXA2, ANXA3, ANXA4, ANXA5, ANXA6, ANXA7, AP1B1, AP1M1, AP2M1, APEH, APMAP, APOA1, APOA2, APOB, APOC3, APOD, APOE, APOH, APRT, AQP1, ARAP1, ARF1, ARF3, ARF4, ARHGAP18, ARHGDIA, ARHGDIB, ARL8B, ARPC1B, ARPC2, ARPC3, ARPC4, ARSA, ASAH1, ASL, ATIC, ATP12A, ATP2A1, ATP5F1A, ATP5F1B, ATP6V1A, ATP6V1B2, ATP6V1H, AZGP1, AZU1, B2M, B4GALT1, BANF1, BASP1, BBS1, BCAP31, BLVRA, BPIFA1, BPIFA2, BPIFB1, BPIFB2, BPNT1, BTD, BTN1A1, C16orf89, C1QA, C1QB, C1QBP, C1QC, C2, C3, C4A, C4B, C4BPA, C5, C6, C6orf58, C7, C8A, C8B, C8G, C9, CA1, CA2, CA6, CACNA2D2, CALM1, CALML5, CALR, CAND1, CANX, CAP1, CAPG, CAPN1, CAPN2, CAPNS1, CAPS, CAPZA1, CAPZB, CASP14, CAT, CBR1, CCN2, CCT2, CCT3, CCT4, CCT5, CCT6A, CCT7, CCT8, CD14, CD163, CD36, CD44, CD47, CD55, CD59, CD63, CD81, CD9, CDC37, CDC42, CDH1, CEACAM5, CEACAM6, CEACAM8, CEL, CES1, CFB, CFD, CFH, CFI, CFL1, CHI3L1, CIB1, CKB, CKMT1A, CLCA4, CLEC3B, CLIC1, CLIC5, CLIC6, CLSTN1, CLTC, CLU, CMPK1, CNDP2, CNTN6, COLGALT1, COPA, COPB1, COPB2, COPG1, CORO1A, CORO1B, CORO1C, COTL1, CP, CPA4, CPNE3, CPPED1, CRIP1, CRTAC1, CRYM, CS, CST1, CST2, CST3, CST4, CST5, CSTA, CSTB, CTSB, CTSC, CTSD, CTSG, CTSH, CTSS, CYB5R2, CYB5R3, CYBB, CYCS, CYFIP1, CYP27A1, CYP3A4, CYRIB, DAG1, DARS1, DBI, DCD, DCPH1, DDX39B, DDX3X, DEFA1, DIAPH1, DLST, DMBT1, DNAH5, DNM1L, DNM2, DNPH1, DPP3, DPP4, DPP7, DPYSL2, DSG1, DSG2, DSG3, DSP, DSTN, DYNC1H1, DYNC2H1, DYNLL1, ECHDC1, ECI1, ECM1, EEF1A1, EEF1D, EEF2, EFEMP1, EFHD2, EFNA1, EHD1, EHD4, EIF2S1, EIF3A, EIF3E, EIF3L, EIF4A1, EML2, EML4, ENO1, EPRS1, EPS8, EPS8L2, ERAP1, ERO1A, ERP29, ESD, ESYT1, ETF1, EVL, EZR, F11R, F12, F2, FABP4, FABP5, FAM3C, FAM3D, FBP1, FCGBP, FERMT3, FGA, FGB, FGG, FLG, FLG2, FLII, FLNA, FLNB, FN1, FOLR1, FREM2, FTL, FUCA1, G6PD, GANAB, GAPDH, GBF1, GC, GCLC, GDF15, GDI1, GDI2, GGCT, GLOD4, GLRX, GLUD1, GLUD2, GLUL, GM2A, GNA11, GNAI2, GNAQ, GNB1, GNB2, GNG12, GNPDA1, GOT1, GOT2, GPD1, GPD1L, GPI, GPNMB, GPRC5A, GPRC5C, GPX1, GRHPR, GSN, GSR, GSS, GSTA1, GSTO1, GSTP1, H2AC4, H2BC1, H2BC12L, H2BC21, H3C1, H4C1, H6PD, HADHA, HBB, HBD, HDHD2, HEBP2, HEXA, HK1, HK2, HK3, HLA-DQB1, HLA-DRA, HNMT, HNRNPA2B1, HNRNPK, HP, HPX, HRG, HRNR, HSD17B4, HSP90AA1, HSP90AB1, HSP90B1, HSPA1A, HSPA1L, HSPA4, HSPA5, HSPA8, HSPA9, HSPB1, HSPE1, HSPG2, ICAM1, IDH1, IDH3A, IFIT2, IFT172, IGFALS, IGFBP2, IGFBP3, IGFBP7, IL1RN, IPO5, IQGAP1, IST1, ITGAL, ITGB2, ITIH1, ITIH2, ITIH4, IVL, JCHAIN, JUP, KARS1, KCTD12, KIF5B, KLK11, KNG1, KPNB1, KPRP, KRT1, KRT10, KRT13, KRT14, KRT15, KRT16, KRT17, KRT18, KRT19, KRT2, KRT24, KRT3, KRT31, KRT35, KRT36, KRT4, KRT5, KRT6A, KRT6B, KRT6C, KRT7, KRT75, KRT76, KRT77, KRT78, KRT79, KRT8, KRT80, KRT82, KRT84, KRT85, KRT9, LACRT, LAMA3, LAMB3, LAMC2, LAMP1, LAMP3, LAP3, LARS1, LASP1, LCN1, LCN2, LCP1, LDHA, LDHB, LGALS1, LGALS3, LGALS3BP, LGALS7, LMNA, LMNB2, LOXL4, LPO, LRG1, LRP1, LTA4H, LTF, LUM, LYPLA1, LYZ, M6PR, MACROH2A1, MAP2K1, MARCO, MAT2B, MB, MDH1, MDH2, MET, MGLL, MICAL1, MIF, MMP10, MMP13, MMP9, MPO, MRC1, MSMB, MSN, MT-CO2, MTHFD1, MUC1, MUC16, MUC4, MUC5AC, MUC5B, MVP, MYDGF, MYH1, MYH13, MYH14, MYH4, MYH8, MYH9, MYL12B, MYL6, MYO1B, MYO1F, MYO6, NAGK, NAGLU, NAMPT, NANS, NAP1L1, NAP1L4, NAPA, NAPRT, NAPSA, NARS1, NCCRP1, NCEH1, NCF2, NCF4, NDRG2, NHERF1, NIBAN1, NIBAN2, NME1, NPC2, NPEPPS, NSF, NUCB2, NUCLEOLIN, NUDT2, NUDT5, NUTF2, OAS2, OAS3, OLA1, ORM1, ORM2, OTUB1, P4HB, PACRG, PACSIN2, PAFAH1B1, PAK2, PAM16, PCBP1, PDCD6IP, PDIA3, PDIA4, PDIA6, PDXK, PEBP1, PEBP4, PECAM1, PEPD, PFKL, PFN1, PGAM1, PGAM4, PGC, PGD, PGK1, PGLS, PGLYRP2, PGM1, PGM2, PGM3, PHB2, PICALM, PIGR, PIP, PITPNA, PKM, PLD3, PLEC, PLG, PLIN3, PLS1, PLS3, PLTP, PNP, PON1, POR, POTEF, PPA1, PPCS, PPIA, PPIB, PPL, PPP2CA, PPP2R1A, PRB1, PRB4, PRDX1, PRDX2, PRDX3, PRDX5, PRDX6, PREP, PRKCD, PRKCSH, PROM1, PROS1, PRSS3, PSAP, PSCA, PSMA1, PSMA2, PSMA3, PSMA4, PSMA5, PSMA6, PSMA7, PSMB1, PSMB2, PSMB3, PSMB4, PSMB5, PSMB6, PSMB7, PSMB8, PSMC3, PSMD13, PSMD3, PSME1, PSME2, PTGR1, PTPA, PTPN6, PTPRC, PUDP, PYGB, PYGL, QNG1, QSOX1, RAB11B, RAB14, RAB5C, RAB7A, RABGGTA, RAC1, RAC2, RACK1, RALB, RAN, RAP1B, RARRES1, RARS1, RBP4, RDX, RETN, RHOC, RHOG, RNASE1, RNH1, RNPEP, RPS24, RPS3, RPS5, RPS8, RPS9, RRBP1, RTN4, RUFY1, RUVBL1, RUVBL2, S100A11, S100A14, S100A16, S100A4, S100A6, S100A7, S100A8, S100A9, S100P, SAMHD1, SCARB2, SCGB1A1, SCGB3A1, SCGB3A2, SDC4, SDCBP, SEC23B, SELENBP1, SEPTIN6, SERPINA1, SERPINA3, SERPINA4, SERPINA6, SERPINA7, SERPINB1, SERPINB13, SERPINB2, SERPINB3, SERPINB4, SERPINB5, SERPINB6, SERPINC1, SERPIND1, SERPINE1, SERPINF1, SERPING1, SET, SFN, SFTPA1, SFTPB, SFTPD, SH3BGRL3, SHBG, SIAE, SLC1A1, SLC34A2, SLC3A2, SLC44A2, SLC44A4, SLC6A14, SLC9C2, SLPI, SMR3B, SND1, SNX2, SNX5, SNX6, SOD1, SOD2, SORD, SPAG6, SPINK5, SPINT1, SPR, SPRR1A, SPRR3, SPTAN1, SQOR, SRC, SRI, SSB, SSBP1, STAT1, STAT2, STAT3, STATH, STEAP4, STOM, STXBP2, SULT1A1, SUSD2, SYNCRIP, TAGLN2, TALDO1, TARS1, TBCA, TCIRG1, TCN1, TCP1, TF, TFF3, TFRC, TGFBI, TGM2, THBS1, TIGAR, TIMP1, TKFC, TKT, TLN1, TNC, TNNC2, TP53I3, TPI1, TPM1, TPM3, TPM4, TPPP3, TPT1, TRIM25, TSPAN1, TTN, TTR, TUBA1C, TUBB, TUBB2A, TUBB4B, TUFM, TXN, TXNDC17, TXNRD1, TYMP, UBA1, UBB, UBE2N, UCHL3, UFC1, UGDH, UGGT1, UGP2, UNC13D, UPP1, USO1, USP14, USP5, VAT1, VCL, VCP, VDAC1, VDAC2, VIM, VMO1, VPS13C, VPS35, VTN, WARS1, WDR1, WDR19, WFDC2, XPO1, XRCC6, YWHAB, YWHAE, YWHAG, YWHAH, YWHAQ, YWHAZ, ZG16B
Column: 152619_2_supp_473965_q5k935.xlsx-Protein_reference_list-Unnamed_1
Caption: Tables S1 to S10

Paper: PMC7196588 (part 2 of 2)
